Paper: PMC11842515
Gene lists read by software from the paper's tables and supplementary files (Rummagene). Names were converted to human gene symbols, whatever the organism studied; row order is not kept.

Column: 10565_2024_Article_9949.nxml-Table_7-gene
Genes (248): YBX3 RPS5 CCDC80 DUSP10 HLA-DPA1 PHLDA1 RPL27A RAB34 TYMS TIMP2 RPS23 RPL32 CD8A CAV1 COL6A3 GAPDH RPS9 LCP1 DUSP1 ISG15 TCEAL1 COL6A2 TPM3 DES RPL3 RRM2 SPARC TCEAL4 RPL36 DDR2 TUBB ENAH LDHA CRTAP ARPC3 COL3A1 CYBA JUNB PFDN5 DNAJA1 HLA-C CLU RPL22 IGFBP4 A2M HLA-DRA RPL38 CTSC MYLK PTGDS RPS12 TPM2 MGP PBX1 HSPA1B DDX3X EEF1A1 RPL13A RPL9 HLA-DRB1 PALLD UBE2S PCNA RPL41 NUSAP1 RBPJ UBC SERPINF1 CNN3 B2M KIT TPM1 PRF1 CD48 PTPRC REL EEF1D HSPA1A RPLP0 ARPC2 DNAJB1 LMNA CORO1A GREM1 UBE2D3 MYL12A KCNMA1 CIB1 MAP1B CXCL12 RASSF8 LUM ARL6IP5 ENO1 TUBB4B IVNS1ABP RPL37A NR4A3 RPL7 HLA-B CST3 ESR1 RPL15 COL12A1 MXRA8 ZCCHC24 TNFAIP3 RPL6 STMN1 GAS1 FABP5 RPL34 OSBPL1A RPL10 COLEC12 SLC18A2 HSPE1 TPT1 PPP1R15A RGS2 PTGS1 RPL14 S100A9 CD69 HSPH1 CALD1 NFIA S100A4 CD3D ANTXR1 ACTA2 IGFBP7 RPL12 MYH11 SRGN RAMP1 MT1X HSPB6 RPS11 RPL23A NR2F2 RAB13 GLUL UQCRB RPS10 FTH1 C1S RPL30 RPS14 PGK1 NFKBIZ LGALS1 ETS2 CTSD RPL10A SERPING1 DNAJB6 RPL23 HLA-A ACTG2 PSMB9 IGFBP5 MMP2 PIM2 DST RPS8 SLC38A2 RPS3A KLRD1 RPL21 FHL1 HSP90AA1 EVL PAWR RPS24 CCL4 DSTN CD7 GZMA STK17B NACA PLN MT2A CCNG1 SCARA3 RAC2 ACTR3 RPS13 EIF4B COL1A2 KCTD12 CD3G ASPM CCL3 CFL1 IER3 HSPD1 GNLY NR2F1 JUN NUPR1 S100A8 S100A11 RPL8 HLA-E LMOD1 KANK2 PTGS2 EGR1 IFITM3 RGS16 CCL5 KLRC1 EFEMP2 NNMT KLF6 TUBA1B DCN RPL5 RAB31 GZMB RPL13 CD74 CACYBP CRYAB IL32 FXYD1 CLIC4 PTN ARHGDIB RPL26 MDK NFIC PCSK1N ELL2 LCK CD63 CLEC2D RPL18A RPL29 BGN IFNG PCP4 RPL24 ALOX5AP EIF3E HSPA8 FOS

Column: 10565_2024_9949_MOESM3_ESM.csv--gene
Genes (308): MB CFAP36 SLC25A5 BFSP2 PLEKHO2 H2BC11 MAP3K20 ACTN1 ENO1 PTPN22 H4C8 DIAPH3 TJP2 H2BC5 AQP1 CHAF1A H2BC13 SHANK2 SLC2A3 IDO1 SLC25A10 NDUFA13 CC2D1A HSPG2 POLA1 KIF22 WNT3A OTUB2 POLE BLNK CIRBP MIOX P4HB FASLG ASF1B PTPN6 HTRA1 RAMP3 STRBP H2AC19 LEPR TP73 ANKRD22 POLR3K PPIH S100A10 ESD MYH7 GNA12 NPR2 H4C9 GLIPR2 RAMP2 LTA GLT8D2 CD38 RFC5 HAP1 PFKM MYO1C EZH2 PHLDB1 LIPG TSC22D3 MAP7 THOP1 TRPV4 ALDOA SAMD4A DSG2 TFRC LDLRAP1 PCNA LAGE3 CDIPT ANO6 SLC2A1 CHD7 GCH1 JUND H3C7 EFEMP2 IL2RB FOXRED2 ANLN HCCS ADM PDE2A NASP H1-2 DLG2 SELP PGK1 ROR1 CAP2 ABCC9 SLC2A4 PAICS GABRP ATP13A3 RPP25 ISCU SLC24A3 FLT1 CA9 PLA2G7 C19orf44 ABCA8 APEX2 HSPH1 SPC24 SQLE ANXA3 SLC7A5 TIPIN H2AZ1 PHKG2 ROM1 ERG RPL17 SERPINB7 GZMB CSK PPP1R14A WDR62 TSEN54 DSN1 PATJ P4HA3 PTPRM COX5A MPDZ FDXR CCDC88C EEF1A1 PYCARD CENPH CD80 H2BC8 RBP3 DDX39A SLC4A11 HMGA2 GINS2 HELLS ZCCHC24 RHOBTB1 EGLN3 CDC45 DUOX1 REEP1 SPOP SYDE1 MYO1B TREM2 RFC4 CISH CALML5 KCNJ10 SCRIB EFNA1 GJB2 PLAU HEATR1 LAMC2 KLF10 CHAF1B TUBB3 CD79B SPTBN1 CHMP4C IFNG DHCR7 IL12B FNBP1 ATG4D GAPDH H2BC9 DPP3 APOC1 ATP1A1 TPM3 CLEC3B RRAGB TGFA VANGL1 GLTP ALOX15 TRIM59 SNX9 CSF2 ZIC2 APBB2 EPHB4 SEC23A SERPINF1 ZAP70 GART ACACA RBPJ ICOS PTP4A1 NEBL PUS7 LDHA GSN ENPEP MCM5 CLIC4 FASN FSCN1 RAB5IF TNF SERINC1 ATP1B3 FSTL1 CAMP ADAM17 PMM2 SLC25A15 SEMA4A PNP TMPO ITPR3 CALU FOXE1 IL16 TEDC1 ERO1A APLN CDH5 ABHD11 STARD3NL SPP1 H2AC13 MYO10 MYBPC3 AGRN RAB11FIP5 IL21 SYT13 NRP1 E2F1 CDKN2C COL4A2 FKBP6 SLC30A10 CELF2 URB2 TECR HMGCS1 PASK H2BC14 SPINT2 SBDS CDC25C ROCK2 ABCD2 MCAM RHOB H2BC17 H1-5 MMP3 BCL2 VPS51 FDPS H2AC8 PALM2AKAP2 FARSA TRAF2 LATS2 VDAC1 ANXA5 CDH3 AQP3 RASSF5 PCLAF GYPC DAAM2 EBP ADAMTS9 HDAC5 STMN1 POLA2 RFC2 NSDHL TXNDC12 DES ALDH16A1 H1-3 NUDT1 MSMO1 SCD APOO BMP7 BZW2 KLF1 PROSER1 LIG1 MSRB3 SACK1H IL1A VAMP2 HK2 F8 LAMA4 LRR1 MMP1
